Paper: PMC9068693
Source: Rummagene, which extracts columns of genes from supplementary tables. Genes are given as human symbols even where the study used another organism, and not in the table's order.

Column: 41467_2022_30134_MOESM5_ESM.txt--id; 41467_2022_30134_MOESM4_ESM.txt--Gene
Caption: The whole-genome CRISPR/Cas9 screens conducted to date on SARS-CoV-**2**  Supplementary data 2
Genes (1877): A2M, A4GALT, AARS1, ABCA6, ABCA7, ABCB1, ABCD1, ABCG2, ABL2, ABLIM3, ABTB2, ACAP1, ACE, ACHE, ACOD1, ACOT13, ACOT9, ACSL1, ACSL4, ACSM5, ACTL10, ACVR2A, ADA, ADAM28, ADAMDEC1, ADAMTS14, ADAMTS6, ADAMTS7, ADAP2, ADAR, ADARB2, ADGRB1, ADGRE1, ADGRG6, ADM, ADM2, ADORA2A, ADORA3, ADPRH, ADPRM, AEN, AFG2A, AGRN, AGT, AGXT, AHNAK2, AHRR, AIDA, AIM2, AK4, AKAP12, AKAP3, AKAP7, AKAP8, AKT1S1, AKT3, ALAS1, ALCAM, ALDH1A1, ALDH1A2, ALDH1B1, ALDH1L2, ALDOB, ALX1, ALYREF, AMACR, AMOTL2, AMPD3, AMPH, AMZ1, ANGPTL1, ANGPTL6, ANK3, ANKEF1, ANKFY1, ANKRD1, ANKRD22, ANKRD33B, ANKRD66, ANKS1B, ANO5, ANOS1, ANP32B, ANXA10, ANXA2R, AOC2, AP1S3, APOBEC1, APOBEC3A, APOBEC3A_B, APOBEC3B, APOBEC3C, APOBEC3D, APOBEC3F, APOBEC3G, APOBEC3H, APOC2, APOD, APOE, APOF, APOL1, APOL2, APOL3, APOL4, APOL6, AQP9, ARG1, ARG2, ARHGAP25, ARHGAP27, ARHGAP31, ARHGEF26, ARHGEF3, ARID5A, ARL5B, ARMC9, ARMCX3, ARNT2, ARRDC3, ARSB, ASB2, ASCC3, ASCL2, ASIP, ASPA, ASPHD2, ATCAY, ATF3, ATF5, ATL1, ATL3, ATP10A, ATP10B, ATP10D, ATP13A3, ATP1B1, ATP6V0A1, ATP6V0D2, ATP7A, ATP8B4, AURKB, AXL, AZI2, B2M, B3GALT2, B3GALT4, B3GAT2, B3GNT5, B4GALT5, BAG1, BARD1, BATF, BATF2, BATF3, BAZ1A, BBS10, BBS12, BCAR3, BCAS4, BCL2L14, BCL3, BEST1, BEST4, BET1, BHLHE40, BIRC3, BLMH, BLNK, BLOC1S2, BLVRA, BLZF1, BMAL1, BMAL2, BNIP5, BRCA2, BRIP1, BRSK1, BST2, BTBD19, BTC, BTN3A1, BTN3A2, BTN3A3, BUB1, C11orf68, C12orf60, C14orf119, C17orf67, C18orf54, C19orf38, C1GALT1, C1QA, C1QB, C1QC, C1QTNF1, C1S, C1orf122, C1orf74, C2, C21orf91, C22orf42, C2orf42, C2orf66, C3, C3AR1, C4orf33, C5, C5orf34, C5orf58, C6orf62, CA13, CA2, CABLES1, CABP4, CACNA1A, CACNA1G, CACNA1I, CALCA, CALCRL, CALD1, CALHM6, CAMSAP2, CAPN2, CARD16, CARD6, CASP1, CASP12, CASP5, CASP7, CASZ1, CATSPERD, CAVIN1, CBLN3, CBR1, CBS, CBY3, CCDC181, CCDC39, CCDC50, CCDC87, CCDC89, CCDC9, CCDC92, CCL1, CCL13, CCL19, CCL2, CCL20, CCL22, CCL23, CCL24, CCL4, CCL4L1, CCL4L2, CCL5, CCL7, CCL8, CCM2L, CCNA1, CCND1, CCND2, CCND3, CCNG1, CCR1, CCR5, CCR7, CCRL2, CD109, CD163, CD163L1, CD180, CD207, CD226, CD244, CD274, CD276, CD300E, CD38, CD40, CD47, CD69, CD72, CD74, CD80, CD84, CD86, CD9, CDC42EP2, CDCA4, CDH1, CDHR5, CDK17, CDK18, CDKN1A, CDKN1C, CDKN2B, CEACAM1, CEACAM3, CEBPB, CEBPD, CEMIP, CENPP, CEP19, CES1, CETN3, CETP, CFAP263, CFAP46, CFAP54, CFAP69, CFAP73, CFAP91, CFB, CFH, CGAS, CH25H, CHAC1, CHAC2, CHI3L2, CHMP5, CHORDC1, CHRM5, CHRNA10, CHRNA6, CHRNB2, CHST7, CIMAP1B, CISH, CKB, CKS2, CLBA1, CLDN11, CLDN23, CLDND1, CLEC2B, CLEC2D, CLEC4D, CLEC4E, CLEC4F, CLEC5A, CLIC4, CLIC5, CLU, CMKLR1, CMPK2, CMTR1, CMYA5, CNGA1, CNN1, CNP, COA5, COBL, COL1A1, COL27A1, COL4A2, COL8A1, COMMD3, COPB2, CORIN, COXFA4L3, CPA6, CPEB3, CPNE7, CPT1A, CPT1B, CR1L, CRACDL, CREB3L3, CREBRF, CRIM1, CRLF2, CRP, CRTAM, CRY1, CRYBB3, CSF2RA, CSF3R, CSNK1G2, CSRNP1, CST6, CTCFL, CTRL, CTSL, CTSS, CTTNBP2NL, CTXN1, CX3CL1, CX3CR1, CXCL1, CXCL10, CXCL11, CXCL12, CXCL13, CXCL16, CXCL2, CXCL3, CXCL8, CXCL9, CXCR4, CXCR6, CYP19A1, CYP1A1, CYP1B1, CYP26A1, CYP27A1, CYP27B1, CYP2J2, CYP4F22, CYTH1, DACT3, DAGLA, DAPP1, DAXX, DBF4B, DCAF7, DCANP1, DCDC1, DCDC2B, DCK, DCP1A, DCSTAMP, DCUN1D3, DDIT4, DDO, DDX24, DDX3X, DDX3Y, DDX4, DDX60, DDX60L, DEFA1, DEFA3, DEFB1, DENND1B, DEPP1, DHDH, DHFR2, DHRS9, DHX58, DKK3, DLL1, DMD, DMXL2, DNAAF1, DNAH12, DNAJB4, DNAJB5, DNAJC1, DNAJC28, DNASE1L2, DOCK4, DPCD, DPYS, DPYSL3, DRAM1, DRAP1, DSE, DSG2, DSP, DTX3L, DUOX2, DUOXA2, DUSP16, DUSP19, DUSP2, DUSP28, DUSP5, DYNLL1, DYNLT1, DYNLT5, DYSF, DZIP1L, EBI3, ECEL1, EDEM1, EDN1, EDNRB, EFR3A, EGR1, EGR2, EHD4, EHF, EIF2AK2, EIF3L, ELAVL4, ELF1, ELFN1, ELL3, ELOVL7, EML1, EML4, EMP1, EMP2, ENDOD1, ENG, ENPP1, ENPP2, ENTPD7, EOLA1, EOMES, EPAS1, EPB41L3, EPC1, EPHB2, EPOP, EPSTI1, ERAP2, EREG, ERI2, ERICH3, ERLEC1, ERLIN1, ESM1, ESPL1, ESR1, ESR2, ETNK1, ETV3, ETV6, ETV7, EXOC3L1, EXOC4, EXOSC9, EXT1, F2RL2, FABP3, FABP5, FAM135B, FAM170B, FAM184A, FAM186B, FAM20A, FAM20C, FAM241A, FAM3B, FAM3C, FAM47E-STBD1, FAM53A, FAM8A1, FAM90A1, FAP, FAR1, FAS, FASLG, FBXO39, FBXO6, FCGR1A, FCGR2A, FCGR3A, FCGR3B, FCRL4, FEZ1, FFAR2, FFAR3, FGD2, FGL2, FICD, FILIP1L, FITM1, FKBP1B, FKBP5, FLT1, FMNL2, FN1, FNDC3B, FNDC4, FNDC7, FOS, FOSB, FOSL1, FOSL2, FOXC1, FPR1, FPR2, FPR3, FRMD3, FSCN1, FST, FTL, FUCA1, FUT4, FXYD6, FZD2, FZD5, G3BP1, G6PC1, GADD45B, GADD45G, GAK, GAL3ST1, GAL3ST4, GALM, GALNT2, GAPT, GAREM1, GARIN4, GART, GATA2, GBP1, GBP2, GBP3, GBP4, GBP5, GBP6, GBP7, GCA, GCH1, GCLC, GCLM, GCNA, GCNT1, GCNT2, GEM, GEMIN5, GEN1, GGT5, GIMAP1-GIMAP5, GIMAP2, GIMAP4, GIMAP5, GIMAP6, GIMAP7, GIMAP8, GIN1, GJA3, GJA4, GK, GLI3, GLIPR2, GLRX, GML, GMPR, GNB4, GNG4, GNMT, GNRH1, GOLPH3L, GOSR1, GPATCH11, GPBAR1, GPC2, GPD2, GPNMB, GPR137B, GPR15, GPR155, GPR157, GPR161, GPR171, GPR180, GPR31, GPR33, GPR35, GPR68, GPR84, GPX2, GRAMD1B, GRB10, GREM1, GRHL1, GRIN2C, GRIN3A, GSDMD, GTF2E1, GTF2IRD1, GTPBP1, GTPBP2, GUCY1A1, GZMB, H1-0, H1-2, H1-3, H1-4, H2AC18, H2AC19, H2AC20, H2AC21, H2AC6, H2BC12, H2BC18, H2BC21, H2BC5, H3-5, H3C4, H3C6, H4C14, H4C8, HAMP, HAPLN3, HASPIN, HAVCR1, HAVCR2, HCAR2, HCN3, HDX, HEATR9, HEG1, HELB, HELZ2, HERC5, HERC6, HES1, HES2, HES4, HESX1, HEXD, HEY1, HEY2, HIC1, HIP1, HIVEP1, HK2, HLA-A, HLA-B, HLA-C, HLA-DOB, HLA-DPA1, HLA-DQA1, HLA-DRA, HLA-E, HLA-F, HLA-G, HMOX1, HMSD, HOMER2, HOMEZ, HPS5, HPSE, HR, HRH1, HS3ST1, HS3ST3B1, HSD11B1, HSD17B14, HSD3B7, HSH2D, HSPA1A, HSPA1B, HSPA1L, HSPA4L, HSPA6, HSPH1, HTR1D, HTRA4, IARS1, ICAM1, ICAM2, ICAM3, ID1, IDO1, IDO2, IER2, IER3, IER5, IER5L, IFI16, IFI27, IFI27L2, IFI30, IFI35, IFI44, IFI44L, IFI6, IFIH1, IFIT1, IFIT1B, IFIT2, IFIT3, IFIT5, IFITM1, IFITM10, IFITM2, IFITM3, IFITM5, IFNAR1, IFNGR1, IFNLR1, IFRD1, IFT56, IFT74, IFT81, IGF2BP2, IGF2BP3, IGFBP2, IGFBP4, IGIP, IGSF1, IGSF3, IKBKE, IL10, IL12RB1, IL12RB2, IL13RA1, IL15, IL15RA, IL17RB, IL18, IL18BP, IL1A, IL1B, IL1R1, IL1R2, IL1RN, IL23A, IL27, IL36RN, IL3RA, IL4I1, IL6, IL6ST, IL7R, IL9R, IMPA2, INAVA, INHA, INHBA, INSIG1, IQGAP2, IRAK2, IRF1, IRF2, IRF2BPL, IRF3, IRF5, IRF7, IRF8, IRF9, IRGM, ISG15, ISG20, ISOC1, ITGA1, ITGA11, ITGAV, ITGB7, ITIH2, ITIH4, ITPRIPL2, JADE2, JAK2, JRKL, JUN, JUNB, JUP, KAT2B, KBTBD7, KBTBD8, KCNE2, KCNH4, KCNJ10, KCNJ11, KCNJ2, KCNN1, KCTD11, KCTD14, KCTD19, KCTD21, KDR, KEAP1, KHDC4, KIAA0040, KIAA0825, KIAA1217, KIAA1671, KIAA1958, KIF14, KIFBP, KIFC3, KIR2DL1, KIR2DL4, KIR2DL5A, KIR2DS5, KIR3DL1, KIR3DL3, KITLG, KLF10, KLHDC7B, KLHL31, KLHL34, KLHL41, KLK10, KLK8, KLK9, KMO, KPNA7, KPNB1, KPTN, KREMEN2, KRT1, KRT2, KRTAP16-1, KYNU, LACC1, LAD1, LAG3, LAIR2, LAMP3, LAMP5, LAP3, LARP4, LCN12, LCOR, LDHAL6A, LDHAL6B, LEPR, LGALS2, LGALS3, LGALS3BP, LGALS8, LGALS9, LGALS9B, LGALS9C, LGMN, LHFPL1, LHFPL2, LHX2, LIAT1, LIF, LIFR, LIG4, LILRA5, LILRB3, LILRB4, LIMS1, LIN37, LIPA, LIPG, LIPM, LMNB1, LMO2, LMTK3, LPAR1, LPAR6, LPGAT1, LPL, LPXN, LRATD2, LRG1, LRIF1, LRP12, LRRC2, LRRC3, LRRC32, LRRC3B, LRRCC1, LRRN3, LSS, LTF, LY6E, LYPD3, LYPLA1, LYSMD2, MAB21L2, MACC1, MAFB, MAFF, MAFK, MAMLD1, MAOA, MAP1LC3C, MAP3K14, MAP3K5, MAP3K8, MAP6, MAPK8IP2, MARCKS, MARCKSL1, MARVELD2, MASTL, MATCAP1, MAVS, MAX, MB21D2, MC5R, MCL1, MCOLN2, MCUB, MDK, ME1, ME3, MED12, MED18, MED20, MELTF, MEP1A, MET, METTL13, METTL18, MEX3B, MFSD12, MGAT5B, MGLL, MIA3, MICA, MICB, MID2, MIDN, MINPP1, MITF, MKX, MLKL, MMACHC, MMP13, MMP14, MMP19, MMP2, MMP7, MMP9, MN1, MNDA, MOAP1, MOB3C, MOCS3, MOSMO, MOV10, MOXD1, MPIG6B, MRC2, MREG, MRM1, MS4A12, MS4A4A, MS4A6A, MS4A7, MSC, MSMB, MSMO1, MSR1, MT1A, MT1F, MT1G, MT1H, MT1M, MT1X, MT2A, MTCP1, MTF1, MTHFD1L, MTHFD2L, MUC1, MVB12B, MX1, MX2, MXD1, MYBPC3, MYC, MYD88, MYO10, MYO1C, MYO1E, MYO1G, MYO5C, MYO6, MYOF, N4BP1, NAB2, NABP1, NAIP, NAMPT, NAPA, NBN, NCAM1, NCAPG, NCF1, NCOA3, NCOA7, NCR3LG1, NCS1, NDC80, NDN, NECTIN2, NEFH, NEMP1, NEURL3, NEXN, NFE2L3, NFIL3, NFIX, NFKB1, NFKB2, NFKBIA, NFKBID, NFKBIZ, NFS1, NFXL1, NIBAN1, NIPAL1, NIPAL4, NKAIN1, NKD1, NKD2, NKX3-1, NLRC5, NME8, NMI, NMRAL1, NOD1, NOD2, NOG, NOS2, NOTCH3, NPAS2, NPC2, NPM3, NPR1, NPR2, NPTX1, NQO1, NR4A1, NR4A2, NR4A3, NRARP, NRIP3, NRL, NRN1, NRP2, NSUN7, NT5C3A, NT5DC2, NTNG2, NTRK1, NUB1, NUDCD1, NUP160, NUP205, NUP43, NUP50, NUP62, NUPR1, NXPH4, OAS1, OAS2, OAS3, OASL, ODC1, OGFR, OLFM2, OLFML3, OLIG2, OLR1, OPRM1, OPTN, OR2B11, OR52K2, OR52N4, OR5K2, OSBPL5, OSBPL6, OSBPL9, OSGIN1, OSM, OSMR, OTOF, P2RX4, P2RX7, P2RY1, P2RY14, P2RY2, P2RY6, PABPC4, PADI2, PAK3, PALM2AKAP2, PAPOLG, PAQR8, PARP10, PARP11, PARP12, PARP14, PARP15, PARP9, PARPBP, PARS2, PATL2, PAX8, PAX9, PCBP3, PCDH11X, PCDH17, PDCD1LG2, PDCD4, PDE4B, PDE4DIP, PDE6H, PDE7B, PDGFA, PDGFB, PDGFC, PDGFRB, PDGFRL, PDK1, PDPN, PEA15, PEAK1, PEAK3, PELI1, PEX11A, PEX12, PFKFB3, PGAP1, PGBD1, PHACTR4, PHC3, PHF11, PHF23, PHLDA2, PHLDB1, PI3, PI4K2B, PIK3R3, PIM3, PIPOX, PIR, PIWIL4, PKD2L1, PKDCC, PKIB, PKLR, PKP2, PLA1A, PLA2G4A, PLA2G4C, PLA2G7, PLAAT2, PLAAT3, PLAAT4, PLAAT5, PLAC8, PLAT, PLAU, PLAUR, PLCB3, PLEK2, PLEKHA4, PLEKHF1, PLEKHG7, PLEKHH1, PLEKHN1, PLIN2, PLK2, PLK3, PLPPR4, PLSCR1, PLSCR2, PLSCR4, PMAIP1, PMEPA1, PML, PMM2, PMP22, PNP, PNPT1, PNRC1, POLN, POLR1G, POP1, PPARG, PPFIA4, PPIF, PPM1E, PPM1K, PPP1R10, PPP2R2A, PPP2R5C, PRAME, PRDM1, PRDM11, PRDM16, PREPL, PREX2, PRG4, PRICKLE1, PRKAG2, PRKAG3, PRKD2, PRLR, PROCR, PRR16, PRSS35, PSAT1, PSD3, PSEN2, PSMA6, PSMB10, PSMB11, PSMB8, PSMB9, PSME1, PSME2, PTGFRN, PTK2B, PTMA, PTPRD, PTPRN2, PTPRO, PTPRU, PUS1, PVRIG, PXDC1, PXK, PYCR1, PYHIN1, QNG1, RAB19, RAB24, RAB27A, RAB33A, RAB39A, RAB42, RABAC1, RABGAP1L, RAD9A, RADIL, RAI14, RALA, RALGDS, RAPGEF5, RAPH1, RASAL1, RASAL2, RASGEF1B, RASGRP3, RASL10A, RASL10B, RASSF4, RBCK1, RBKS, RBM11, RBM25, RBM43, RBMS2, RDH16, REC8, REEP3, RET, RETREG1, RFPL4A, RGL1, RGL4, RGS1, RGS13, RGS16, RGS20, RGS22, RHBDL3, RHOB, RHOF, RHPN1, RIF1, RIGI, RIMBP3, RIMOC1, RIMS3, RIN2, RIPK1, RIPK2, RIPK3, RMI1, RMI2, RNASE4, RNASE6, RNASEL, RND3, RNF114, RNF144B, RNF19B, RNF213, RNF222, RNF24, RNF34, RPL22, RPL41, RRBP1, RRH, RSAD2, RSPH9, RTCB, RTL5, RTN2, RTP4, RUBCN, RUFY4, RUMY1, RXFP1, S100A2, S100A8, S1PR3, SAA1, SACK1G, SAMD4A, SAMD9, SAMD9L, SAMHD1, SAMSN1, SASS6, SAT1, SCAMP5, SCAND3, SCARB2, SCG3, SCGB2A1, SCIMP, SCIN, SCLT1, SCN4B, SCN5A, SCO2, SDC2, SDC3, SDC4, SDS, SEC14L2, SEC14L3, SEC22B, SEC24D, SEC62, SECTM1, SELL, SEMA3B, SEMA4D, SEMA4G, SEMA6A, SEMA6B, SEMA6D, SENP8, SERINC2, SERPINB2, SERPINB7, SERPINB9, SERPINE1, SERPINF1, SERPING1, SERTAD1, SFT2D2, SGIP1, SGPP2, SHFL, SHISA5, SHOX2, SIAH3, SIGLEC1, SIK1, SIRPA, SIX4, SKIDA1, SKIL, SLAMF1, SLAMF7, SLAMF8, SLAMF9, SLC12A8, SLC15A3, SLC16A1, SLC16A13, SLC16A3, SLC16A4, SLC18B1, SLC1A1, SLC1A3, SLC1A4, SLC23A2, SLC23A3, SLC24A3, SLC25A19, SLC25A28, SLC25A30, SLC25A53, SLC27A2, SLC28A2, SLC2A14, SLC2A3, SLC2A5, SLC35A2, SLC35E4, SLC35F5, SLC37A2, SLC38A3, SLC38A5, SLC39A8, SLC40A1, SLC41A2, SLC43A2, SLC45A2, SLC52A1, SLC6A9, SLC7A1, SLC7A11, SLCO3A1, SLCO4A1, SLCO5A1, SLFN12, SLFN5, SLIT2, SMAD3, SMAD7, SMCHD1, SMIM15, SMN2, SMTNL1, SNAI1, SNN, SNX18, SNX24, SNX5, SOBP, SOCS1, SOCS2, SOCS6, SOD2, SOS1, SP100, SP110, SP140, SPAG6, SPATC1, SPATS2L, SPDYA, SPHK1, SPIN4, SPINK1, SPON1, SPP1, SPPL2A, SPSB1, SPTA1, SPTBN4, SPTLC2, SQLE, SRBD1, SRC, SRGAP2, SRGAP2B, SRRM3, SRXN1, SSB, SSBP3, SSTR2, SSTR3, ST3GAL4, ST3GAL5, ST3GAL6, ST6GALNAC1, ST8SIA4, STAP1, STARD4, STARD5, STAT1, STAT2, STAT3, STAT4, STEAP4, STIMATE, STING1, STRIP2, STUM, STX11, STX17, STX1A, SUCNR1, SULF2, SUN2, SUSD3, SVBP, SWAP70, SWT1, SYN1, SYNE2, SYNGR2, SYNJ1, SYNM, SYT17, SYTL2, TAF1A, TAFA2, TAFA3, TAGAP, TAGLN, TAMALIN, TANK, TAP1, TAP2, TAPBP, TAPBPL, TARS1, TAS2R14, TAS2R3, TAS2R4, TASL, TBC1D17, TBX1, TBX3, TCF4, TCF7L2, TCHH, TCIRG1, TCN2, TDRD6, TDRD7, TEAD1, TENT5A, TENT5B, TENT5C, TFEC, TFPI, TFRC, TGM1, TGM2, TGM5, THBD, THBS1, THNSL1, THTPA, TIFAB, TIMD4, TIMP1, TIMP3, TIMP4, TINAGL1, TIPE3, TJP1, TKTL1, TLCD1, TLK2, TLN2, TLR1, TLR2, TLR3, TLR7, TLX2, TM2D2, TM4SF1, TM4SF19, TMEM106A, TMEM123, TMEM140, TMEM171, TMEM177, TMEM178B, TMEM184A, TMEM186, TMEM187, TMEM217, TMEM229B, TMEM244, TMEM255A, TMEM266, TMEM268, TMEM41B, TMEM51, TMEM52B, TMEM54, TMEM60, TMEM62, TMEM63A, TMOD3, TMPRSS3, TNF, TNFAIP3, TNFAIP6, TNFRSF10A, TNFRSF11A, TNFRSF12A, TNFRSF18, TNFRSF25, TNFRSF4, TNFRSF9, TNFSF10, TNFSF13B, TNFSF14, TNFSF15, TNFSF18, TNFSF8, TNIK, TNIP3, TNK2, TNNI1, TNNT2, TNS1, TOR1AIP2, TOR1B, TOR3A, TPRA1, TPRG1, TRADD, TRAF1, TRAF5, TRAFD1, TRANK1, TREM2, TREX1, TRIB2, TRIB3, TRIM14, TRIM21, TRIM22, TRIM25, TRIM31, TRIM34, TRIM36, TRIM38, TRIM5, TRIM56, TRIM6, TRIM6-TRIM34, TRIM68, TRIM69, TRIP6, TRMT1L, TRMT5, TRNT1, TRPA1, TRPC3, TSACC, TTC21A, TTC39B, TTC7B, TUBB1, TUFT1, TXNDC17, TXNIP, TXNRD1, TYMP, TYRO3, UBA6, UBA7, UBD, UBE2L6, UBE2QL1, UBE2S, UBE2Z, UBFD1, UBQLNL, UBTD2, UCP3, UGDH, UGT1A1, UGT1A10, UGT1A3, UGT1A4, UGT1A5, UGT1A6, UGT1A7, UGT1A8, UGT1A9, ULK4, UNC93B1, UPB1, UPP2, USP18, USP25, USP37, USP44, UST, VAMP5, VASH1, VEGFA, VEGFC, VGF, VGLL2, VMO1, VMP1, VRK2, VWCE, WARS1, WDCP, WDFY1, WDR5B, WDR64, WHAMM, WHRN, WIPF1, WLS, WNT1, WNT10A, WNT5A, XAF1, XDH, XRN1, YAE1, YAP1, YBX3, YEATS2, YJEFN3, YPEL4, ZBED1, ZBED8, ZBED8L, ZBP1, ZBTB21, ZBTB42, ZBTB43, ZBTB46, ZBTB6, ZBTB9, ZC3H12A, ZC3H12C, ZC3HAV1, ZC3HAV1L, ZCCHC2, ZEB2, ZFHX2, ZFP3, ZFP36, ZFP37, ZFYVE16, ZFYVE26, ZFYVE27, ZG16B, ZKSCAN4, ZKSCAN7, ZMYND15, ZNF107, ZNF132, ZNF140, ZNF148, ZNF175, ZNF181, ZNF189, ZNF2, ZNF200, ZNF205, ZNF221, ZNF225, ZNF229, ZNF234, ZNF239, ZNF257, ZNF260, ZNF28, ZNF285, ZNF322, ZNF350, ZNF366, ZNF384, ZNF385B, ZNF419, ZNF436, ZNF441, ZNF470, ZNF485, ZNF501, ZNF540, ZNF541, ZNF543, ZNF547, ZNF572, ZNF583, ZNF594, ZNF610, ZNF613, ZNF616, ZNF618, ZNF620, ZNF684, ZNF691, ZNF696, ZNF701, ZNF704, ZNF772, ZNF780A, ZNF780B, ZNF816, ZNF829, ZNF835, ZNF844, ZNF850, ZNF879, ZNFX1, ZNG1B, ZNG1E, ZNG1F, ZNRF2, ZSCAN20, ZSCAN22, ZSWIM3, ZSWIM4, ZUP1

Column: 41467_2022_Article_30134.nxml--Gene
Caption: the A549-ACE2 KO cell lines, as assessed by sequencing of the edited loci (Table **1**)  Gene editing efficiencyLY6EDAXXAPOL6HERC5CTSLIFI6IFNAR1
Genes (7): APOL6, CTSL, DAXX, HERC5, IFI6, IFNAR1, LY6E
